Paper: PMC7159235
Source: Rummagene, which extracts columns of genes from supplementary tables. Genes are given as human symbols even where the study used another organism, and not in the table's order.

Column: pgen.1008663.s011.xlsx-by_LoF-tolerant_enhancers-SYNGR2
Caption: consistent with our observation that low-LoF-tolerance enhancers are enriched in brain/neuronal stem cell tissues (**S3 Table**)  Genes regulated by LoF-tolerant and low-LoF-tolerance enhancers.(XLSX)  Click here for additional data file
Genes (1343): AADACL3, AADACL4, AANAT, ABCA5, ABCC8, ABR, ACACA, ACAN, ACAT1, ACAT2, ACBD5, ACER1, ACKR1, ACOX1, ACP4, ACRBP, ACSM1, ACSM2A, ACSM2B, ACSM3, ACSM5, ACTA2, ACTR5, ADA, ADA2, ADAM17, ADAMTS1, ADAMTS12, ADAMTS16, ADAMTS3, ADAMTS5, ADAMTSL1, ADCK5, ADORA2B, AEN, AFMID, AGBL2, AGRN, AHCYL1, AIM2, AIMP2, AIRE, AKAP10, AKAP12, AKAP17A, ALDH3A1, ALG10, ALG14, ALKBH7, ALPG, AMACR, AMIGO2, ANAPC2, ANGPT2, ANGPTL4, ANKFN1, ANKRD13B, ANKRD18A, ANKRD30B, ANKRD33B, ANKRD42, ANKRD61, ANKRD65, ANO2, ANP32B, ANXA11, AP1G1, AP1M2, APOA1, APOA4, APOA5, APOC2, APOC3, APOE, APOL1, APOL2, APOL3, APOL4, APPBP2, AQP10, AQP11, ARFGEF1, ARFGEF2, ARHGAP19, ARHGAP40, ARHGAP8, ARHGEF19, ARL6IP5, ARL8B, ARMC12, ART1, ART5, ASAP3, ASB6, ASF1A, ASPDH, ATAD3A, ATAD3B, ATAD3C, ATF5, ATG4D, ATOX1, ATP1B1, ATP2A1, ATP5IF1, ATP5PF, ATP6V1B1, ATP6V1C1, ATP6V1E1, ATP8A1, ATP8B2, ATPSCKMT, ATXN1L, ATXN3L, AURKAIP1, AURKC, AZIN1, B2M, B4GALNT2, BAALC, BANF1, BARHL1, BBS2, BBS9, BCAP29, BCHE, BCL2L13, BID, BIN1, BIRC5, BLK, BLOC1S1, BLZF1, BMP3, BMP5, BOK, BORCS5, BPTF, BRMS1, BRSK1, BSND, BST1, BTN1A1, BTN2A1, BTN2A2, BTN3A1, BTN3A2, BTN3A3, C1QL2, C1QTNF3, C1QTNF4, C2CD4A, C2CD4B, CA10, CA11, CACNA2D1, CACNG2, CACYBP, CADM3, CALCR, CAND2, CANT1, CAP1, CAP2, CARD16, CASP1, CASP12, CASP4, CASP5, CAV2, CBLN4, CCDC138, CCDC159, CCDC166, CCDC50, CCDC66, CCDC85B, CCDC90B, CCHCR1, CCN2, CCN5, CCNL2, CCNYL1, CCR6, CCT5, CD109, CD151, CD19, CD248, CD274, CD320, CD38, CD47, CD53, CD63, CD70, CD9, CD93, CDC14B, CDC37, CDC37L1, CDC42BPA, CDH18, CDH7, CDHR5, CDK8, CDKN2D, CECR2, CELF6, CEND1, CEP43, CERS4, CFAP184, CFL1, CFL2, CH25H, CHID1, CHP2, CHRDL1, CHRNA10, CHRND, CIMIP2A, CITED2, CKB, CKMT1B, CLASRP, CLCNKB, CLDN8, CLEC17A, CLIC4, CLN8, CLPTM1, CMC2, CMTM6, CMTM8, CNGA2, CNIH2, CNKSR1, CNN3, CNOT10, CNOT2, CNOT6, CNR1, CNR2, CNTF, COG5, COLEC10, COPS2, COPS3, COPS5, CORT, CPA6, CPAMD8, CPEB3, CPO, CPSF1, CPSF3, CPT1A, CRACR2B, CRB3, CREB1, CRIP1, CRLS1, CRNKL1, CSE1L, CSF1, CSPG5, CSRP2, CTAGE9, CTSO, CTSW, CUL1, CUL5, CWF19L2, CXCL2, CXXC1, CYP26A1, CYP26C1, CYP4F11, CYP4F2, CYTH3, CYYR1, DAZL, DBI, DCAF4L1, DCDC1, DCDC2, DDI1, DDX50, DDX52, DEAF1, DEGS2, DENND1C, DENND5A, DEPDC1B, DERA, DEUP1, DGAT2, DHCR24, DHRS3, DHX35, DIO1, DKK1, DKK2, DLGAP1, DLX1, DLX2, DNA2, DNAJB1, DNAJB12, DNAJC24, DNAJC8, DNMT3L, DOCK5, DOK6, DPP9, DRAP1, DRD4, DRD5, DSC1, DSC2, DUS4L, DUSP14, DUSP16, DUXA, DYM, DYNC1LI1, DYNC2I2, E2F2, EAPP, ECEL1, EDAR, EDEM1, EDNRB, EED, EEF1D, EFEMP2, EGF, EGLN1, EIF1AD, EIF2AK1, EIF2AK3, EIF3D, EIF3J, EIF4B, EIF4E2, ELOA, EMID1, EN2, ENGASE, ENPP1, ENTPD8, EPGN, EPHA2, EPHA3, EPHB4, EPN1, EPO, EPOR, EPS8, EPS8L2, ERBB4, EREG, ERMAP, ERN2, ERRFI1, EVX1, EWSR1, EXOC8, EYS, EZH2, F2RL3, F8A3, FAM110D, FAM124B, FAM131C, FAM133B, FAM151A, FAM167A, FAM168B, FAM177A1, FAM180A, FAM185A, FAM78A, FAM9A, FAM9C, FANCM, FAS, FAT1, FAT2, FATE1, FBF1, FBN3, FBXL5, FBXL6, FBXO16, FBXO21, FCER1A, FGF12, FGF21, FGF8, FIBP, FIGN, FILIP1L, FIZ1, FKBP3, FKBP5, FLRT3, FLT3, FMR1, FNBP4, FNDC3A, FOSL1, FOXRED2, FRYL, FSHR, FTMT, FUT1, FUT2, FZD1, FZD3, FZD4, GABPA, GABRR1, GABRR2, GADL1, GAL, GALK2, GALNT17, GAPDH, GARIN5A, GARIN5B, GAS2L1, GATA4, GATAD1, GATB, GATD1, GCNT2, GCSH, GDF11, GEMIN7, GFPT2, GFUS, GGH, GGTLC2, GIP, GIPC1, GIT1, GJA1, GJA3, GJA4, GJB3, GJB4, GJB5, GJD2, GLRA1, GLT1D1, GNB2, GNGT1, GNPAT, GOLGA6L2, GOLGA8A, GOLGA8B, GOSR2, GP6, GPD1L, GPLD1, GPR139, GPR149, GPR31, GPR32, GPRC5B, GPT, GRAMD2A, GRHL2, GRHL3, GRIN2D, GRM4, GRM5, GRM7, GRPEL1, GRWD1, GRXCR1, GSDMD, GTF2F1, GTF3C4, GUCY1A2, GULP1, GYPA, GYPB, GZF1, H1-6, H2BC9, H3-3A, H3-3B, H3C6, H3C7, H3C8, H4C5, H4C7, H4C8, HACE1, HAPLN3, HAUS8, HAX1, HCFC1R1, HDGFL2, HDHD5, HEMGN, HEXA, HHLA1, HIF1AN, HJURP, HLA-B, HLA-C, HLA-DRA, HLA-DRB1, HLA-DRB5, HMG20A, HMGCLL1, HMGCS1, HNRNPA0, HNRNPH3, HNRNPM, HOXA10, HOXA11, HOXA13, HOXA2, HOXA3, HOXA4, HOXA5, HOXA9, HRCT1, HRH1, HS3ST5, HSD17B10, HSPB1, HTR5A, HYCC1, ICAM3, ICOSLG, ID3, IDE, IER5L, IFI16, IFIT1B, IFIT2, IFIT3, IFT27, IFT43, IGFBP3, IGFBPL1, IGLL5, IL11, IL22RA1, IL32, IL4I1, ILF3, INO80E, INSIG1, INSL4, IPO7, IQSEC2, IRAK1BP1, IRF7, IRGM, IRX1, ISG15, IST1, ITGA7, ITGB1BP1, ITGB4, ITIH4, ITM2B, ITPK1, ITPRID1, ITSN2, IZUMO3, JOSD2, JPH1, KANK3, KAT5, KCNJ12, KCNJ14, KCNK15, KCNMB4, KCNV2, KDELR1, KEAP1, KHDRBS3, KIAA0232, KIAA1210, KIAA1586, KIFBP, KIFC2, KLB, KLC2, KLF10, KLF4, KLF7, KLHL17, KLHL3, KLHL7, KLK11, KLK12, KLK13, KLK14, KLK2, KLK3, KLK4, KLK5, KLK6, KLRB1, KLRC1, KLRC4, KRI1, KRT18, KRT3, KRT4, KRT8, KRTAP13-2, KRTAP23-1, KRTAP24-1, KRTAP25-1, KRTAP26-1, KRTAP27-1, LAMA1, LBP, LCLAT1, LDLRAD2, LEFTY1, LEFTY2, LHX3, LIAS, LIN28B, LIPG, LIPI, LMOD3, LMTK3, LNX1, LPAR6, LPCAT4, LPXN, LRFN4, LRG1, LRGUK, LRIF1, LRP6, LRRC26, LRRC42, LRRC4B, LRRC7, LRRN1, LRRN3, LRRN4, LSAMP, LSM6, LTO1, LUZP2, LYAR, MALSU1, MAMDC2, MAN2B2, MANSC1, MAP1A, MAP2K6, MAP3K11, MAP3K6, MAPK15, MAPK3, MARK4, MAT1A, MBD1, MC2R, MC3R, MC5R, MCEE, MCPH1, MCU, MDH2, MED4, MEFV, METTL16, METTL21A, MFAP1, MFAP5, MFSD6L, MIB2, MICA, MICB, MICU1, MIMS1, MIS18BP1, MKRN3, MLN, MME, MMP23B, MMRN1, MNAT1, MNS1, MOAP1, MOGAT2, MPHOSPH10, MRFAP1, MRFAP1L1, MRS2, MT1A, MT1B, MT1E, MT1F, MT1G, MT1H, MT1M, MT1X, MT2A, MT3, MT4, MTHFD2L, MTSS1, MUC16, MUC2, MUS81, MXRA8, MYH9, MYO5B, MYO9A, MYO9B, MYOM3, MYOT, N4BP2, NAA20, NAALADL2, NACC2, NAGK, NANS, NAPB, NAPEPLD, NAPRT, NAT14, NCK1, NCKAP5, NCR1, NDUFA7, NDUFAF4, NDUFB8, NDUFB9, NEFM, NEGR1, NEK7, NEUROG3, NIPA2, NKAIN3, NKPD1, NLN, NLRC4, NLRP2, NLRP7, NME7, NOC2L, NOL11, NOP10, NPTX2, NRARP, NRG4, NRXN1, NTN5, NUCB2, NUDT15, NUDT21, NUDT4, NUFIP2, NUP35, NUP42, NUP62, NWD1, NXT1, NYX, OBI1, OC90, OCEL1, OCIAD1, ODF1, OGFOD1, OMG, OR10H4, OR10P1, OR1F1, OR1M1, OR2A4, OR2AP1, OR2S2, OR4C46, OR4F16, OR52B4, OR6C4, OR6C68, OR6K6, OR6Q1, OR7D2, OR7D4, OR7E24, OR7G1, OR7G2, OR7G3, OSBPL10, OTOP1, OVOL1, OXNAD1, P3H1, PABPC3, PACS1, PADI3, PADI4, PAFAH1B1, PAK1, PAK1IP1, PAN3, PARP6, PARS2, PATJ, PATL2, PAXIP1, PBLD, PC, PCF11, PCLO, PCMTD2, PCOLCE2, PDCD1LG2, PDE4A, PDGFD, PDIA4, PDIK1L, PDILT, PDS5A, PEF1, PEX1, PEX2, PFKL, PGBD5, PGRMC1, PGS1, PHRF1, PICALM, PIDD1, PIGU, PIK3C2A, PITPNB, PKD2L2, PKIG, PKN3, PLA2G4A, PLAAT1, PLAC9, PLEKHA7, PLEKHG4B, PLEKHN1, PLIN4, PLIN5, PLPP7, PM20D2, PMAIP1, PMP22, PMS2, PNPLA2, POLR1A, POLR2J2, POLR2J3, POLR2L, POP7, POR, POSTN, POTEC, POU4F1, POU5F1, POU6F2, PPARG, PPIP5K1, PPP1R16B, PPP1R17, PPP1R9A, PPP2R2C, PPP2R3C, PPP4C, PPT1, PRAG1, PRAME, PRAMEF1, PRAMEF11, PRAMEF12, PREX1, PRKACG, PRKCD, PRKG2, PRORP, PRPF39, PRPSAP1, PRR11, PRR20A, PRR20B, PRR20C, PRR20D, PRR20E, PRR5, PRR5-ARHGAP8, PRRC2B, PRRG3, PRSS58, PRXL2C, PSG1, PSG11, PSG2, PSG4, PSG6, PSKH2, PSMA6, PSPN, PTAFR, PTCD3, PTCHD3, PTGES, PTGS2, PTPRB, PTPRM, PTPRO, PUDP, PUF60, PUSL1, PVALB, PYCR2, PYCR3, PYDC2, QRFPR, QRICH2, RAB11B, RAB15, RAB1B, RAB30, RAB38, RAB39A, RAB3C, RAB7A, RAG1, RAG2, RALGAPB, RALGPS1, RAP2A, RASA4, RASL10A, RAVER1, RB1, RBM24, RBM48, RCAN3, RCC2, RD3, RECK, REG1A, REG1B, REG3A, REG3G, RELA, RELB, RERG, RFC1, RFT1, RFTN1, RHBDD2, RHBDD3, RHBDF2, RHOD, RHOJ, RHOU, RHPN1, RIBC1, RIMBP2, RIMS4, RLF, RLN1, RLN2, RNASEH2C, RNASET2, RNF139, RNF157, RNF224, RNF6, RNMT, ROCK2, ROPN1B, RPIA, RPN1, RSPH10B, RTL6, RUNX3, RXFP3, S100P, S1PR5, SACK1B, SACK1D, SACK1E, SACK1H, SALL3, SAMD11, SART1, SCAP, SCARF2, SCGB2B2, SCLT1, SCT, SCX, SEL1L, SENP8, SERINC3, SERINC4, SESTD1, SET, SFMBT1, SGSM2, SGTB, SH3BGRL, SH3BP5L, SH3RF3, SHLD3, SHOX, SIN3B, SIPA1, SIX1, SIX4, SKA1, SLC12A6, SLC12A9, SLC13A4, SLC16A7, SLC17A5, SLC1A1, SLC22A23, SLC22A3, SLC23A2, SLC24A5, SLC25A18, SLC25A22, SLC25A23, SLC25A29, SLC25A33, SLC25A41, SLC25A47, SLC2A1, SLC2A9, SLC30A2, SLC30A8, SLC30A9, SLC33A2, SLC34A3, SLC35B4, SLC35E2B, SLC35F2, SLC35G2, SLC35G5, SLC36A1, SLC36A2, SLC36A3, SLC36A4, SLC38A11, SLC39A4, SLC44A2, SLC45A2, SLC4A4, SLC52A2, SLC9A1, SLIT1, SLITRK1, SMARCA2, SMC1A, SMC5, SMYD3, SNCA, SNX32, SNX6, SOCS3, SOD2, SORCS2, SOWAHB, SOX2, SPACA1, SPACA4, SPARC, SPG11, SPHK1, SPHK2, SPP2, SPRYD7, SRI, SRP54, SRRM1, SRRM3, SRRM4, SRSF10, SRSF12, SSC5D, SSTR4, SSU72, STARD13, STARD4, STEAP3, STIMATE, STIMATE-MUSTN1, STK25, STON2, STOX1, STRAP, STRC, STYXL1, SUCLA2, SULT2B1, SVBP, SYCP2L, SYT12, SYT14, SYT3, TADA2A, TADA2B, TAFA5, TALDO1, TANC1, TANC2, TAOK1, TAS1R3, TAS2R7, TASOR, TATDN1, TBC1D14, TBC1D23, TBC1D26, TBX6, TBXT, TCEA3, TCF19, TECR, TEKT3, TEN1, TGFB3, THBD, THBS2, THOC1, TIGD1, TIGD5, TIPE1, TJP2, TK1, TLCD3B, TLCD4, TM2D1, TMC6, TMC8, TMEFF2, TMEM121, TMEM121B, TMEM128, TMEM132D, TMEM14B, TMEM14C, TMEM190, TMEM202, TMEM222, TMEM230, TMEM235, TMEM240, TMEM242, TMEM37, TMEM41B, TMEM61, TMEM63A, TMEM65, TMEM80, TMF1, TMLHE, TMSB4X, TMT1B, TNFRSF11B, TNFRSF1A, TNFSF14, TNFSF9, TNKS, TNN, TNS2, TOMM40, TOR1A, TOR1B, TOX2, TP53BP1, TP53I13, TP63, TRAF6, TRARG1, TRH, TRIM14, TRIM16, TRIM23, TRIM37, TRIM47, TRIM65, TRIM69, TRPM2, TSNAX, TSPAN15, TSPAN16, TSPAN4, TSR1, TTC19, TTC22, TTC4, TTLL6, TUBA3D, TUSC3, TXLNB, TXN2, TYK2, TYR, TYW2, UBA3, UBAP2L, UBE2S, UBP1, UBQLN2, UBR5, UBR7, UBXN6, UCK1, UGT2A3, ULK2, UMOD, UNC13D, UNK, USE1, USP14, USP20, USP29, USP32, USP36, USP42, USP47, USP48, USP54, VLDLR, VMA21, VOPP1, VPREB1, VPS28, VRK3, VWA1, VWF, WBP2, WDR1, WDR76, WDTC1, WTAP, YIF1A, YIPF1, YPEL3, YTHDC2, YWHAB, YWHAQ, YY1, ZBED11, ZBED6, ZBTB34, ZBTB43, ZBTB49, ZC3H11A, ZC3H3, ZC3H6, ZC3H8, ZDHHC12, ZDHHC14, ZDHHC17, ZDHHC4, ZFP14, ZFP91, ZFTRAF1, ZGLP1, ZIM3, ZNF143, ZNF177, ZNF181, ZNF200, ZNF205, ZNF213, ZNF217, ZNF263, ZNF264, ZNF280A, ZNF280B, ZNF286A, ZNF296, ZNF300, ZNF302, ZNF317, ZNF320, ZNF395, ZNF398, ZNF425, ZNF438, ZNF451, ZNF460, ZNF473, ZNF491, ZNF524, ZNF559, ZNF564, ZNF565, ZNF579, ZNF583, ZNF593, ZNF599, ZNF611, ZNF623, ZNF628, ZNF672, ZNF675, ZNF681, ZNF684, ZNF691, ZNF692, ZNF699, ZNF707, ZNF709, ZNF713, ZNF737, ZNF75A, ZNF786, ZNF791, ZNF804B, ZNF805, ZNF816, ZNF821, ZNF823, ZNF827, ZNF83, ZNF835, ZNF860, ZPR1, ZSCAN10, ZSCAN5A

Column: pgen.1008663.s011.xlsx-by_low-LoF-tolerant_enhancers-WFS1
Genes (90): ACADSB, BTRC, BUB3, CELF4, CEP85L, CTBP2, DACH1, DCHS2, DLX5, DLX6, DOCK8, DPCD, ELAC2, ELP4, EVX2, FAM204A, FAM24A, FBXW4, FGA, FGB, FOXD4, FOXG1, GPR50, GRIN2A, HMX2, HMX3, HOXD1, HOXD10, HOXD11, HOXD12, HOXD13, HOXD3, HOXD4, HOXD8, HOXD9, IFNAR1, IFNAR2, IFNGR2, IKZF5, IL10RB, IMMP1L, KCNIP2, KCNS2, KIFAP3, LBX1, LHFPL4, LMO1, LMO4, LNPK, LRAT, MAB21L1, MBIP, MEIS1, METTL18, NEUROD6, NIPAL2, NKX2-1, NPM3, OGA, OLIG1, OLIG2, OR10G2, OR10G3, OR4E2, OTX2, PAX2, PLN, PLRG1, PMFBP1, POLL, PSTK, RAB11FIP2, RNF144B, RSRC1, SALL2, SCYL3, SDHAF3, SEC31B, SELE, SETD5, SLC25A12, SRGAP3, TBX20, THUMPD3, TLX3, VSTM2A, WNT11, WNT8B, ZIC1, ZNG1A
